Paper: PMC9293570
Source: Rummagene, which extracts columns of genes from supplementary tables. Genes are given as human symbols even where the study used another organism, and not in the table's order.

Column: SCI2022-1534593.nxml--Rank_methods_in_CytoHubba
Caption: 1 (BUB1) score ranks in the top 10 of the 9 algorithms (Figure 3(b), **Table 1**  Top genes were shown using CytoHubba in Cytoscape softwareCDCA8CDK1BUB1TTKCCNA2KIF20ABUB1BCCNB1AURKBTOP2A
Genes (10): ORC1 UHRF1 RAD51 BUB1 TTK ASPM PBK ASF1B PRC1 KIF2C

Column: SCI2022-1534593.nxml--Unnamed_2; SCI2022-1534593.nxml--Unnamed_3; SCI2022-1534593.nxml--Unnamed_4; SCI2022-1534593.nxml--Unnamed_5; SCI2022-1534593.nxml--Unnamed_6
Caption: 1 (BUB1) score ranks in the top 10 of the 9 algorithms (Figure 3(b), **Table 1**  Top genes were shown using CytoHubba in Cytoscape softwareCDCA8CDK1BUB1TTKCCNA2KIF20ABUB1BCCNB1AURKBTOP2A
Genes (10): AURKB TTK BUB1 CCNA2 TOP2A KIF20A CDK1 CDCA8 BUB1B CCNB1
